Source: Rummagene, which extracts columns of genes from supplementary tables. Genes are given as human symbols even where the study used another organism, and not in the table's order.

Genes (5): GAPDH IDO1 IL6 TDO2 TLR4
Column: genes-12-01801.nxml--Abbreviation
Caption: dehydrogenase (GAPDH) was investigated as the housekeeping gene. Primer pair sequences are listed in **Table 1**  Primer sequences used for real-time RT-PCR essaysIL-1βTNF-αIL-6TLR4IDO1TDO2GAPDH

Paper: PMC8618052
